Paper: PMC11869625
Source: Rummagene, which extracts columns of genes from supplementary tables. Genes are given as human symbols even where the study used another organism, and not in the table's order.

Column: 12864_2025_11376_MOESM1_ESM.xlsx-S6-Unnamed_8
Genes (9): ABCB10, FOXRED1, HIGD1A, MRPL13, MRPS22, MRPS9, MTG1, NDUFB5, UQCRFS1
